Source: Rummagene, which extracts columns of genes from supplementary tables. Genes are given as human symbols even where the study used another organism, and not in the table's order.

Genes (10): TLR1, TLR10, TLR2, TLR3, TLR4, TLR5, TLR6, TLR7, TLR8, TLR9
Column: v1.xml-Table_1-TLR

Genes (17): MUC1, MUC12, MUC13, MUC15, MUC16, MUC17, MUC19, MUC2, MUC20, MUC21, MUC4, MUC5AC, MUC5B, MUC6, MUC7, MUC8, MUCL1
Column: v1.xml-Table_3-Mucin

Genes (6): TLR1, TLR2, TLR3, TLR4, TLR5, TLR9
Column: v1.xml-Table_4-TLR

Paper: PMC3285398
